Paper: PMC12582692 (part 3 of 3)
Source: Rummagene, which extracts columns of genes from supplementary tables. Genes are given as human symbols even where the study used another organism, and not in the table's order.

Column: medi-104-e45093-s001.xlsx-EFO_0004607-known-drugs-Unnamed_7
Genes (13): PTGER3, MMP1, ATP4A, CLCN2, PTGS1, MMP8, PGA5, ATP4B, P2RY12, MMP13, PTGS2, MMP7, HRH2
